Paper: PMC10597634
Source: Rummagene, which extracts columns of genes from supplementary tables. Genes are given as human symbols even where the study used another organism, and not in the table's order.

Column: Table_1.docx-0-Genes
Caption: level of genes using 2−ΔΔCt method. Primers used in this study is shown in **Table S1**  Click here for additional data file
Genes (5): ADH1A, ADH1B, ADH6, ALDOB, FBP1
